Paper: PMC10009272
Gene lists read by software from the paper's tables and supplementary files (Rummagene). Names were converted to human gene symbols, whatever the organism studied; row order is not kept.

Column: Table13.XLSX-Sup_Table13_reference-emt-genes-TGFB1
Genes (1012): TBK1, SEMA3E, HIF1A, STIM1, IMP3, GOLM1, RASAL2, ABCG2, HNRNPAB, EPCAM, IRS1, CSNK2B, LAMC2, APBB1, STAT1, MMP9, PAX2, EHD1, SENP2, SCEL, GJB1, CAVIN1, PBX3, MMP7, TP53INP1, DDR1, PHLDA1, EPAS1, CEMIP, F2R, MRC2, DDX5, STC2, RGS3, RHOG, TRIM62, MARVELD1, SPARC, MAPK7, PAK5, LRG1, NRP2, SON, ILK, LYN, SIRT3, ADM, SMAD2, NFKBIA, SMAD9, PDGFRB, TCF7, TIMP3, PCSK1, SNAI1, ZNF746, HOXA9, PEG10, GSK3B, KAT2B, NREP, DAB2IP, AJAP1, HOXB9, HDAC9, MUC4, MICA, FOXQ1, CLDN4, GLI2, S100A4, WNT5A, EHMT2, PIK3CA, GLRX, LGR4, WNT1, GATA3, CA9, TNFSF15, MYB, NODAL, ITGA5, MUC16, TGFBR1, RNF111, CEACAM5, FOXP2, CRKL, CYP1B1, KLF5, RUNX1, SIX1, PCMT1, PCDH9, CDKN2A, PAK4, TRIM11, PRKAA1, S100A2, CDKN1A, MRTFB, EZR, ZYX, SLIT3, SP1, NR5A2, FGFR2, CEBPB, IRF6, ZBTB33, SPRY2, FSHR, RUNX2, SRC, ING4, CX3CL1, KDM5B, PIM2, NANOS3, PDCD4, SATB1, IRS2, TIMELESS, EPHA4, MAPK8, ESR2, FBXO11, ALDOB, RUNX3, OCLN, GATA1, SPOP, IL6, TGFB1I1, EGFL7, TYMS, CCL3, TNF, MYD88, SOX17, RNF8, TUFM, ARHGEF12, CSF2, KRT7, TUFT1, JAG1, RASSF1, AKT1, CCR2, ROR2, BCL6, SLC2A1, PROKR1, SPRR2A, FASN, TLE4, CSPG4, FBLN1, SPRR1B, DAPK1, IGSF8, XBP1, PPM1D, TPBG, TLE1, IL6R, SETD7, NCOA3, AQP3, LMNA, ERBB2, PSME3, HES1, CCR7, GPR32, IRF8, ERG, SATB2, HOXB13, KDR, ART1, GOLGA2, STK26, GRHL2, RPS6KB1, PROP1, SUZ12, SPRY1, HMOX1, NUAK1, SKIL, AKTIP, CUL3, PSTPIP1, LEP, CDX2, TIMP1, STAT5B, LIN28A, FHL1, SDC1, ISG15, NR2C2, TBXT, IL11, MAP3K3, S100P, PITPNM3, MAGEC2, MMD, FOSL1, POGLUT1, SCUBE3, LIMS1, PROM1, SNAI2, CXCL8, BCL2, PEAK1, SPDEF, PRKCA, LRP6, LOX, EPB41L3, FERMT2, EFNB2, KLF4, YWHAG, OPRM1, LGALS3, JAG2, IL18, SIM2, VCAN, CD82, STAT5A, MAD2L2, SERPINB4, CDH1, HOXB7, ERRFI1, CDK14, ELL3, VSIG4, CXCL14, TM4SF5, PAK1, DKK1, LGALS1, CNTN1, VIM, TIAM1, GSN, PRMT1, PPP1R8, CD36, ID2, IL17A, IFT88, PFN2, HSPA4, KLF8, FLNA, FAS, RAC1, GRIN1, TP73, TGFBR3, PDCD6IP, ELF5, ARRB1, ITCH, ARMC8, HAS2, AXL, POSTN, ZEB1, PAWR, VASH2, HRG, PAG1, NMI, GNA13, ALX4, H2AZ1, IKBKG, CEACAM6, LHX2, HINT2, BSG, ST6GAL1, HPGD, SOX9, OSM, HDGF, CEBPA, PTGS2, FAM3C, SLC30A7, EPHB2, CD14, MMP14, NR4A1, IL1B, CARD10, SKI, HTN1, ESRP2, HSPA5, ETS1, TNFRSF11A, FBXW7, CCL19, STK11, TP63, PGRMC1, DNAJB6, HPSE, BAG3, SPHK1, GREM1, MCAM, ZFP36, ABCB1, CTBP1, CCL21, VGLL4, CLU, TRIM33, MDM4, HDAC5, JAK2, ALK, SFRP2, ONECUT2, MTUS1, IL27, HDAC2, BDNF, ESRRB, SEMA4A, LAMA5, TGFA, TRPC5, SHC1, ITGB4, WNT11, SMC1A, BMP4, AGR2, TGFBR2, PTPN11, KHDRBS1, DYRK2, GMNN, EGFR, F2RL2, POPDC1, MAP3K7, L1CAM, KIF5B, MUC2, E2F1, MLLT3, BBC3, ACVR1, MBD3, CCND1, DNMT3B, NUCLEOLIN, ALAD, FOXO1, TNC, ARHGEF2, NPPA, RHOC, RHOB, ENO1, PTP4A3, CDH2, UBR5, SREBF1, KDM4B, MED28, ZEB2, CDH5, PDCD1, FOXA1, SUFU, TBX20, MAPK1, AXIN2, GLIPR2, IL22, HBEGF, G3BP1, UHRF2, ANXA2, PRKAA2, MMP19, CREBBP, PBXIP1, NLRP3, CD24, EHD2, PKP3, ITGA3, ACTG2, CBY1, IL17RD, SDC2, FOXK2, PTPRZ1, CBR1, CCND2, SOCS3, CLDN1, FCN2, CXCL5, HDAC8, DNMT1, CCL5, KLF17, LEF1, ABCC3, MITF, CERS6, KMT5A, TXN, SALL4, TJP1, AHR, LOXL2, HK2, CKS2, EED, NUBPL, CCR6, RAB43, FURIN, F3, NOTCH2, TFDP3, STAT3, P2RY2, PLAGL2, JUN, MAPK14, YPEL3, KL, WNT6, ZMYND8, RORC, TBX2, PTPN6, ADAM17, MMP11, USP9X, MMP8, SIRT1, CCN6, MSN, EPS8, HDAC6, BRD4, BTRC, PTK2, TCF3, CCL2, NRP1, CXCL16, KCNH1, PTN, TFCP2, ELK1, LEFTY1, LAMA1, SHH, PAQR3, BMP2, NOTCH1, CAPZA1, WWOX, PGF, FN1, ACTL6A, SMURF2, MEF2D, GPC3, HIPK2, SNW1, WWTR1, EPO, GLS2, HMGB3, PRKCE, RAF1, ELAVL1, AMHR2, HOXA10, CAPNS1, ROCK1, CCL25, SCUBE2, NME1, TXN2, PRKCI, NTRK3, FRAT1, CD44, KCNN4, UIMC1, EGR1, CYP4Z1, BRF2, TWIST2, CD151, KDM6B, EIF2S1, IGF1, CRK, PRSS8, PROX1, CCL22, AR, PADI4, ACTA2, IRGM, TET1, LMNB1, GDF15, PDE4A, FERMT1, CAV1, FOXA2, CEACAM1, AFAP1L2, RDX, EIF3I, RACK1, NOTCH3, KDM1A, EEF1D, KRT8, GLO1, NHERF1, H2AX, TRAP1, SMAD7, CREB1, CXCL9, NOX1, NOG, PRDX1, CTHRC1, TIMP2, MGAT3, ASCL2, ECT2, SKP1, IL4, NANOG, ZNF217, PPARG, RGCC, F11R, POU5F1, GKN2, NTRK2, TP53BP1, PARD6A, LIF, TGFB2, HDAC1, TYRO3, S100A8, TAB1, CTSZ, MYCN, WNT5B, CCR9, F2, NDRG2, HS3ST3B1, NUCB2, CIP2A, CCNDBP1, CCL18, HNF4A, TP53, PKD1, CPEB1, AGTR1, EMP3, TIPE2, NDRG1, BTBD7, RAB22A, MDM2, CDKL2, AQP9, FOXC2, MMP2, VANGL1, MAP3K4, HOXD9, HGF, VTN, SQSTM1, CSK, ASCL1, TLN1, GATA6, FOXN3, EPB41L5, KRT18, OVOL2, TNFSF10, MAP2K1, LTBP1, ITGB6, CDH13, EIF5A, FBXO45, SERPINI1, KIT, EZH2, EGLN3, STIM2, COL8A2, LASP1, POMC, WASF3, UCHL3, HDAC3, HSF1, SEMA7A, STK33, MAGED1, GRN, TNFSF11, CLK2, RBP2, FBP1, GEMIN2, ID1, PRRX2, MARVELD3, HOXA13, PRKCQ, FLT1, BIRC5, FST, FSTL1, TERT, CCNG2, PTHLH, MMP13, RNH1, YBX1, MTA3, PDGFB, RBFOX3, LGR5, AGER, IGFBP3, TET3, HDAC4, VHL, SCIN, KRAS, IDH2, UCP2, DVL2, ZNF143, CTNND1, SMAD3, DDR2, HIC1, FZD2, FOXJ2, SERPINE1, LCN2, NTN1, SENP1, CUX1, PTEN, CMTM8, FHL2, FSCN1, BRAF, MSI2, PRRX1, NTN4, MICAL2, ATP5MK, ESRRA, BCL2L1, CDC42, ZFYVE9, TNFSF12, FSCN2, DCLK1, GJB2, CYP3A5, HSP90AA1, CBLB, GLS, FGF1, SERPINF1, CD274, GH1, EP300, NES, CXCR2, LGALS9, PLAC8, EDN1, FOXO3, EGF, PARP1, TBX3, CYP7B1, TREM2, PLS3, ESRP1, ROS1, ANGPTL4, PIK3R3, KRT17, ELK3, MCRIP1, BOP1, ETS2, ESR1, MAP4K4, MTDH, VCP, IGFBP7, ANXA5, TMPRSS4, CTNNBIP1, CRIPTO, NR2F2, NOTCH4, LRIG1, MMP1, SOX3, NEDD4L, GSK3A, HOOK1, ATXN1, DKK3, THBD, AQP5, UHRF1, SPZ1, TSC1, REPIN1, MICALL2, HAVCR2, PITPNM1, GAB2, MACC1, C5AR1, HRAS, MYBL2, CDH11, SOX4, TEAD2, CXCL12, TACC3, KDM3A, ST14, TP53BP2, FHOD1, TNXB, TRPS1, HAND1, FOXM1, FOXC1, SOD2, CRMP1, FGFR1, SKP2, EPHB3, NR1I2, ACTN4, RBM8A, EXOC7, ANXA1, HS6ST2, FOXO4, TCF4, ALDH1A1, KAT8, HIP1, ERN1, BMI1, NFKB1, NFIL3, PTPN14, LRRFIP1, EDNRA, FGF2, SOX2, ADIPOQ, ERBIN, CXCL13, MAPK3, PRUNE1, NANOGP8, RELA, TEAD1, EXOC4, YWHAZ, GAPDH, COL8A1, HMGA2, PTPA, DAB2, DLX4, CLDN7, CCN5, ST8SIA1, BMP6, SCRIB, QKI, ITGA6, ITGB3, ADAM10, FUT4, SALL1, NCSTN, AXIN1, PCGF2, NFIC, TGM2, EPHA8, CTSL, TRIM28, FLOT2, ANG, BMP7, EFEMP1, MTA1, VEGFA, LYPD3, TWIST1, ETV1, VWCE, PLXND1, YY1, CDKN1B, EIF4E, BATF2, AGO2, GPI, ENG, CDK5, AURKA, MCL1, JAK3, CFTR, FZD7, CRIM1, ITGB1, EIF4G1, TRIM16, NF1, PDGFD, PLAUR, ERF, MUC1, PTX3, TNS1, CEP164, CCL20, MDK, ADAM12, KDM5A, UBE3C, INPP4B, NR1H3, CRP, KDM6A, CD63, S100A6, LIMA1, FMR1, BRCA1, HMGB1, FGF9, TCF21, KLF6, SEMA4C, SIAH1, VSNL1, PCBP1, SIAH2, LETMD1, PIK3R1, MET, CTNNB1, JUNB, BHLHE40, TGFB3, IGF1R, MSX2, MMP3, FOXR2, CYB5R1, PEBP1, AKT2, BIRC2, MZF1, MYC, CDK3, LOXL3, SMAD4, SPOCK1, XRN2, EPHA2, YAP1, RPL22L1, TSC2, MTOR, ETV4, EIF5A2, TBL1XR1, KRT19, VDR, RASA1, PEBP4, ELSPBP1, OLA1, SPP1, MSLN, USP22, PPARGC1A, ATM, FBLN5, GOLPH3, GLI1, MGLL, RB1, FKBP5, IDH1, MYL2, SOX5, KLK6, PLA2G4A, HSPB1, NKX3-2, TXNIP, CCN2, BRD7, PHLDA2, EIF2AK3, PIN1, ITGA2, LATS1, ROR1, TUG1, PDPN, SRF, SFTPC, HSPB2, DICER1, SIN3A, NAMPT, JARID2, DLX2, CCR5, ROCK2, NUMB, EML4, TRPM8, NKX6-1, CRYAB, ACKR4, CIRBP, PTP4A2, SRI, SMC3, GIPC2, WT1, WNT3A, FOXN1, RHOA, TLR4, TRIM37, MTHFD2, PARD3, S100A9, NEUROG3, CCN1, IL23A, AJUBA, MST1R, CAMK1D, BRMS1, SETDB1, FGF19, SLC39A6, ANPEP, CCNA2, MRTFA, CUL4A, CXCR4
